Paper: PMC9035993
Gene lists read by software from the paper's tables and supplementary files (Rummagene). Names were converted to human gene symbols, whatever the organism studied; row order is not kept.

Column: DataSheet_1.xlsx-Sheet1-Common_name
Caption: As shown in **Table S1**  Click here for additional data file
Genes (119): ABCB1, ABCC1, ABCG2, ACHE, ACP1, ADORA1, ADORA2A, ADRA2A, ADRA2C, AHR, AKR1A1, AKR1B1, AKR1B10, AKR1C1, AKR1C2, AKR1C3, AKR1C4, AKT1, ALDH2, ALK, ALOX12, ALOX15, ALOX5, APEX1, AR, AURKB, AVPR2, AXL, BACE1, CA1, CA12, CA13, CA14, CA2, CA3, CA4, CA5A, CA5B, CA6, CA7, CA9, CAMK2B, CDC25B, CDK1, CDK6, CFTR, CSNK2A1, CXCR1, CYP19A1, CYP1B1, DAPK1, DRD4, EGFR, ESR1, ESR2, ESRRA, F2, FLT3, FUT7, GLO1, GPR35, GSK3B, HSD11B1, HSD17B1, HSD17B2, IGF1R, IL2, INSR, KDM4E, KDR, MAOA, MAPT, MET, MMP1, MMP13, MMP2, MMP3, MMP9, MPO, MYLK, NEK2, NEK6, NMUR2, NOX4, NPC1L1, NQO2, NR1H3, NUAK1, PARP1, PDE4D, PGF, PIK3CG, PIK3R1, PIM1, PKN1, PLA2G1B, PLK1, POLB, PTGS1, PTGS2, PTK2, PTP4A3, PTPN1, PTPN2, PTPRF, PTPRS, PYGL, RORC, RPS6KA3, SQLE, SRC, SYK, TNKS, TNKS2, TOP2A, TTR, TYR, VEGFA, XDH

Column: DataSheet_2.xlsx-Sheet1-Symbol
Caption: Click here for additional data file
Genes (66): ADORA1, ADRA2A, ADRA2C, AHR, AKR1A1, AKR1B1, AKR1B10, AKR1C1, AKR1C2, AKR1C3, AKR1C4, AKT1, ALK, ALOX12, ALOX15, ALOX5, APEX1, AR, AURKB, AXL, CCNB1, CCNB2, CCNB3, CDC25B, CDK1, CDK5, CDK5R1, CDK6, CSNK2A1, CXCR1, CYP19A1, CYP1B1, DRD4, EGFR, ESR1, ESR2, F2, GSK3B, HSD17B1, HSD17B2, IGF1R, IL2, INSR, KDR, MAPT, MET, MMP1, MMP13, MMP2, MMP3, MMP9, NMUR2, PARP1, PGF, PIK3R1, PKN1, PLA2G1B, PLK1, PTGS1, PTGS2, PTK2, PTPN1, PYGL, SRC, SYK, VEGFA
